Paper: PMC2687719
Gene lists read by software from the paper's tables and supplementary files (Rummagene). Names were converted to human gene symbols, whatever the organism studied; row order is not kept.

Column: bcr2233.nxml--Gene
Caption: To corroborate the DCIS-specific methylation profiles of TLX1, CGI 7:48, HOXB1**3**  Methylation frequencies of selected genes in ductal carcinoma in situ and invasive breast tumorsTLX1CGI 7:48HOXB13HNF1BGFI1NR2E1
Genes (71): ACTA1, BARHL2, BCOR, CARMIL2, CCDC181, CDKN2A, CNR1, CNTNAP1, CPEB1, DCSTAMP, DLX5, EGFR, EMX1, ERGIC2, ESAM, EVX2, FOXE1, FZD1, GFI1, HOXB13, HOXC13, HOXD12, HOXD8, IFNA8, IRX1, KHDC1, KLF11, LBX1, LBX2, LHX2, LHX8, LHX9, MEIS1, MNX1, MT1A, MT1E, NFATC1, NKAPL, NKX2-8, NKX6-2, NR2E1, NR2F2, NXPH1, OTX1, OTX2, PAX2, PAX5, PCDH19, PCDH7, PCDHGA12, PCDHGB6, PPP2R2C, PRDM14, PRKCSH, RASGRP2, RASL10A, RTL6, SCRT2, SEMA6C, ST8SIA3, SYCP2L, TAC1, TAMALIN, TGIF2, TLX1, TRPS1, TTC6, WT1, ZFP91, ZNF311, ZNF711

Column: bcr2233.nxml--Unnamed_0
Genes (5): GFI1, HNF1B, HOXB13, NR2E1, TLX1
